Paper: PMC3873241
Gene lists read by software from the paper's tables and supplementary files (Rummagene). Names were converted to human gene symbols, whatever the organism studied; row order is not kept.

Column: pgen.1003959.s015.pdf-0-Unnamed_0
Caption: performed using regions identified in other publications and can be found in Text S3, **Table S2**  Reviewing regions of interest found in Barreiro study. Genes identified in Barreiro study with an FST value >0.65 that were also found in the regions identified by Pritchard (J.P.), Stoneking (M.S.), and Sabeti (P.S.) [18], [54], [55].(PDF)  Click here for additional data file
Genes (15): ABCC11, RNF135, DUOX2, SLC24A5, SLC30A9, PCGF1, SLC24A2, ADH1B, FAIM, TTC31, EDAR, LIMCH1, INTS11, ALMS1, LCT
